Gene lists read by software from the paper's tables and supplementary files (Rummagene). Names were converted to human gene symbols, whatever the organism studied; row order is not kept.

Genes (5): IL1B TNF IL17A CSF2 IL6
Column: main.nxml--Cytokine
Caption: responses that included eleven of the selected metabolites, nine of which were successfully identified (**Table 3**)  Models for each cytokine response and the composite cytokine responseIL1BIL6IL17IL23TNFGMCSFComposite

Paper: PMC8319798
